Gene lists read by software from the paper's tables and supplementary files (Rummagene). Names were converted to human gene symbols, whatever the organism studied; row order is not kept.

Genes (331): ABAT, ACAP1, AEBP1, AGBL1, AGBL2, AGR3, AGT, AK1, AK8, AKAP14, ALDH3A1, AMBP, ANKMY1, ANTXR2, ARMC2, ARMH1, ATP4B, B9D1, BAIAP3, BBOF1, BBOX1, C10orf67, C14orf180, C19orf44, C1orf87, C21orf58, C22orf23, CABCOCO1, CACNG6, CAPS, CATIP, CATSPERD, CCDC102A, CCDC146, CCDC157, CCDC170, CCDC191, CCDC33, CCDC60, CCDC74A, CCDC74B, CCDC8, CCDC81, CCDC89, CCNO, CD164L2, CD24, CD36, CDCA7, CEP83, CETN2, CFAP100, CFAP107, CFAP126, CFAP157, CFAP161, CFAP206, CFAP251, CFAP263, CFAP299, CFAP300, CFAP43, CFAP46, CFAP52, CFAP53, CFAP61, CFAP65, CFAP69, CFAP70, CFAP74, CFAP77, CFAP91, CFAP95, CGA, CHST9, CIBAR2, CIMAP3, CIMIP1, CIMIP6, CLBA1, CLHC1, CLIC6, CLXN, CNGA3, COL22A1, COL5A1, COLEC12, COLQ, CRB1, CRLF1, DAW1, DCDC2, DCLK2, DLEC1, DNAAF1, DNAAF10, DNAAF11, DNAAF19, DNAAF3, DNAAF6, DNAAF8, DNAH1, DNAH12, DNAH2, DNAH3, DNAH7, DNAH9, DNAI1, DNAI3, DNAI4, DNAI7, DNAJB13, DNALI1, DNPH1, DRC1, DRC10, DRC11, DRC12, DRC2, DRC3, DRC9, DYDC1, DYDC2, DYNC2I1, DYNC2I2, DYNLRB2, DYNLT5, DZANK1, E2F7, ECM2, EFCAB12, EFCAB6, EFEMP1, EFHB, EFHC1, EFHC2, ENKD1, ENKUR, ENPEP, ENTPD2, EPHX2, EYA1, EYA4, EZR, FAM181A, FAM216B, FAM81B, FANK1, FBN2, FBXL13, FBXO15, FBXO36, FBXO6, FBXW9, FILIP1, FJX1, FLACC1, FMO3, FNDC11, FNDC7, FOLR1, FOXJ1, FRMPD2, GAS2L2, GDPD2, GFPT2, GLB1L, GMPR, GNG4, GRAMD2A, GRAMD4, GRIN3B, GSTM2, GYG2, HKDC1, HOATZ, HSPB8, IFT43, IFT46, IL13RA2, IL17D, IQUB, IRX3, IRX5, KCNRG, KIF24, KIF27, LAMA1, LCA5L, LDLRAD2, LIX1, LPAR3, LPAR4, LRGUK, LRP2BP, LRRC18, LRRC23, LRRC34, LRRC43, LRRC46, LRRC56, LRRC71, LRRC9, LRRIQ1, LRTOMT, LYPD1, MAK, MAOB, MAP3K19, MAPK15, MDH1B, MINDY4, MLC1, MLLT1, MNS1, MORN3, MORN5, MRAP, MROH7, MSI1, MSI2, MYB, MYLK3, MYOZ3, NEK11, NNAT, NPHP1, NSMF, NSUN7, NT5DC2, NTS, NUP62CL, NWD1, OCA2, ODAD1, ODAD2, ODAD3, ODAD4, PAMR1, PHKG1, PIERCE1, PIH1D2, PLTP, POFUT2, PPIL6, PPP1R16A, PTPN3, PZP, RAB36, RASEF, RASSF9, RFX2, RGS22, RGS9, RIBC2, ROPN1L, ROR2, RSPH1, RSPH14, RSPH4A, RSPH9, SAXO1, SAXO2, SAXO4, SCGB2A1, SCN9A, SLC16A11, SLC16A5, SLC17A8, SLC26A3, SLC39A12, SLC47A2, SLC51A, SLC6A16, SLC9C2, SMO, SNCAIP, SNTB1, SOX9, SPA17, SPACA9, SPAG17, SPAG6, SPAG8, SPATA17, SPATA18, SPATA4, SPATS1, SPEF1, SPEF2, SPMIP6, SST, ST6GALNAC2, STK33, STOML3, SYNC, TCTN1, TEKT1, TEKT2, TEKT3, TEKT4, TEX26, TEX9, TGIF1, TGM3, TMEM138, TMEM190, TMEM234, TMEM254, TMEM270, TMEM47, TMEM67, TRPC6, TSNAXIP1, TSPAN6, TTC21A, TTC29, TTC6, TTLL10, TTLL9, VANGL2, WDR19, WDR27, WDR49, WDR90, WDR93, ZBBX, ZC2HC1C, ZMYND10, ZMYND12, ZNF20
Column: pone.0035618.s003.xls-1_GSE15745_Brain_Pons-Symbol
Caption: in brain, airways and reproductive tracts is provided in a dataset-by-dataset form in the **Table S3**  Gene composition of the ciliary modules. For each network a list of genes in the ciliary module is provided (genome scale analysis). The “Module membership” column provides Pearson correlations between expression profile of a given gene and integrated eigengene of the ciliary module (see Methods). This measure ranks genes based on their proximity to the center of the ciliary module (hub position).(XLS)  Click here for additional data file

Genes (194): ABCC6, AGBL2, AJUBA, AK1, AK7, AK8, AMT, ANKRD45, ARHGEF5, ARMC2, ARMC3, AS3MT, B4GALT1, BBOF1, BMP7, C10orf67, C1orf87, C22orf23, C6orf118, C7orf57, CACHD1, CAPS, CAPSL, CATSPERD, CC2D2A, CCDC146, CCDC170, CCDC39, CCDC40, CCDC60, CCDC78, CCDC80, CCDC81, CCNJL, CD36, CD58, CDCA7, CETN2, CFAP100, CFAP157, CFAP184, CFAP206, CFAP210, CFAP251, CFAP299, CFAP300, CFAP45, CFAP46, CFAP52, CFAP53, CFAP54, CFAP70, CFAP90, CHST5, CIMAP1B, CIMIP2C, CLXN, COL4A6, COL6A2, CRIP1, CTSH, CYB561A3, DCDC1, DHRSX, DLEC1, DNAAF1, DNAAF3, DNAAF4, DNAAF6, DNAH11, DNAH12, DNAH5, DNAI1, DNAI2, DNAI3, DNAI7, DNALI1, DNASE2, DRC1, DRC12, DRC2, DRC3, DRC7, DRC9, DYDC2, DYNLRB2, DYNLT5, DZIP1L, EFCAB12, EFHB, EIF4EBP3, ELN, ENKD1, ENKUR, FAM216B, FANK1, FBXO15, FCGRT, FHAD1, FOXJ1, GATAD2A, GPR143, GRTP1, HEXA, HKDC1, HOATZ, HOMER3, HYDIN, IDNK, IFT54, IFT74, IL13RA2, IQCH, IQGAP2, ITM2B, LCA5L, LPAR3, LRGUK, LRRC34, LRRC46, LRRC71, LRRIQ1, LYSMD3, MAP3K19, METRN, MFAP5, MNS1, MORN5, NANOS1, NT5DC2, NUP62CL, ODAD1, ODAD2, OSR1, PLEKHA7, PLTP, PPARD, PPIC, PPIL6, PPP1R36, PROM1, PTRHD1, PYGM, PZP, RASSF9, RFX2, RGS22, RIBC1, RNF182, RNF185, ROPN1L, RSPH1, SAXO4, SAXO6, SELENOM, SERPINI2, SLC16A11, SLC16A5, SLC35F2, SLC47A2, SLC6A16, SLC9C2, SNAI2, SNCAIP, SPAG1, SPAG17, SPAG8, SPATA17, SPATA18, STOML3, TEKT1, TEKT2, TEX9, TMCO4, TOGARAM2, TRPT1, TSNAXIP1, TSPAN18, TTC21A, TTC29, TTC6, TTC8, TUBA4B, TXNRD3, UBXN10, VWA3A, VWA3B, WDR49, ZBBX, ZC2HC1C, ZFPM1, ZMYND10, ZMYND12, ZNF474
Column: pone.0035618.s003.xls-2_GSE11882_Brain_Hippocampus-Symbol

Genes (67): AGBL2, ARMC3, C1orf87, CAPS, CAPSL, CCDC81, CD99, CFAP100, CFAP107, CFAP161, CFAP251, CFAP300, CFAP52, CFAP53, CFAP70, CIMAP3, CLEC5A, CLXN, DNAH12, DNAH9, DNAI1, DNAI3, DNALI1, DRC1, DRC9, DYNLRB2, DYNLT5, FAM216B, FANK1, FBXO15, FOXJ1, GMPR, GYG2, HOXA5, IGSF1, IRX3, KANK4, LRRC46, MARCHF3, MORN5, MYO1A, NEK11, NTS, ODAD1, ODAD2, ODAD4, PNMT, PZP, RASL12, ROPN1L, RSPH1, SBSPON, SLC47A2, SNTB1, SORD, SPAG6, SPAG8, SPARC, SPATA18, SPMIP6, ST6GALNAC2, TEKT1, TTC29, UST, WDR49, ZC2HC1C, ZMYND10
Column: pone.0035618.s003.xls-3_GSE15222_Brain-Symbol

Genes (387): A2ML1, ABCA13, ACSL1, ACSL5, ADAMTS16, ADAMTS3, ADGRG2, ADGRV1, AGBL2, AGT, AK1, AK5, AK7, AKAP14, AKAP3, ALPK1, ANGPT1, ANXA1, APC, APLF, AQP1, ARMC3, ARSL, ASPA, AVIL, AXDND1, BBOF1, BMP6, BTN3A2, BTN3A3, C1QL2, C1S, C1orf87, C4B, C6orf118, C7, CA5B, CABCOCO1, CALU, CAMK1G, CAPS, CAPSL, CARTPT, CCDC146, CCDC169, CCDC170, CCDC191, CCDC33, CCDC60, CCDC81, CCN2, CD109, CD36, CD38, CD44, CD93, CDC20B, CETN2, CFAP107, CFAP161, CFAP206, CFAP251, CFAP263, CFAP300, CFAP43, CFAP44, CFAP45, CFAP47, CFAP52, CFAP53, CFAP54, CFAP57, CFAP61, CFAP69, CFAP70, CFAP91, CGNL1, CHODL, CHRM5, CIMAP3, CIMIP1, CIMIP6, CLCN3, CLEC3A, CLIC5, CLSTN2, CLXN, COL21A1, COL24A1, COL4A5, COL4A6, CP, CRB1, CRHBP, CTNNA2, CTSH, CTSO, CXCL12, CYB5D1, CYP1B1, CYP7B1, DAAM2, DAW1, DCDC2, DDIT4L, DDR2, DEUP1, DLEC1, DMRT3, DNAAF1, DNAAF19, DNAAF3, DNAAF6, DNAH11, DNAH12, DNAH2, DNAH3, DNAH6, DNAH7, DNAH9, DNAI1, DNAI3, DNAI4, DNAI7, DNALI1, DOCK8, DRC1, DRC2, DRC3, DRC7, DRC9, DYDC2, DYNLRB2, DYNLT5, ECRG4, EFCAB12, EFHC1, EFHC2, EFHD1, EMX2, ENKUR, ENPEP, ESM1, ETS1, F13A1, FAM216B, FAM227B, FAM81B, FANK1, FAS, FBXL13, FDXACB1, FGF2, FGFR2, FLACC1, FLVCR2, FMO4, FMO5, FOXJ1, FRMD6, FRMPD2, FYB2, GEM, GLB1L, GLB1L2, GLT8D2, GMPR, GRAMD2B, HAPLN1, HERC6, HIPK1, HKDC1, HLA-DRA, HMCN1, HNMT, HOATZ, HPCA, HPR, HS2ST1, HSPB8, HTR4, HYDIN, IFIH1, IFIT3, IFT172, IFT56, IFT70A, IL13RA2, IL5RA, IQCK, IQGAP2, IQUB, ITGA2, ITGA4, ITGA6, ITIH2, ITPKB, KATNAL2, KCNAB1, KCNJ13, KCTD6, KDR, KERA, KIF6, KIF9, KIT, KLHL2, LAMC1, LATS2, LCA5L, LMAN2L, LMNTD1, LPAR1, LRAT, LRIG3, LRP2BP, LRRC23, LRRC34, LRRC46, LRRIQ1, LRTOMT, LTBP1, LYN, MAK, MAP3K19, MARCHF10, MAS1, MATN2, MDH1B, MINDY4, MLF1, MNS1, MORC1, MORN5, MPDZ, MSTN, MTM1, MTTP, MUSK, MXRA5, MYLK3, NCKAP5, NDST4, NEBL, NEK11, NEK5, NFATC2, NID1, NME5, NME9, NPHP1, NR3C2, NRIP3, NRP1, NRP2, NTS, ODAD2, ODAD4, OGN, OLFML1, OPHN1, OSMR, PALLD, PARP9, PCDH20, PCGF5, PDLIM1, PFKFB2, PIH1D2, PKP2, POGLUT3, POPDC1, PPP1R3C, PPP1R42, PRDX6, PRKCA, PRLR, PROS1, PRSS35, PTGER4, RAB36, RANBP3L, RASSF9, RGS22, RIBC1, RIBC2, RIGI, RIN2, ROPN1L, RPE65, RPGR, RSPH1, RSPO2, S100A10, SAMD9L, SBSPON, SCPEP1, SDC4, SERPINA3, SERPIND1, SFRP2, SFRP4, SIDT1, SIPA1L1, SLC14A1, SLC16A1, SLC16A10, SLC16A12, SLC1A2, SLC22A3, SLC22A4, SLC2A12, SLC41A1, SLC47A2, SLCO1C1, SLFN11, SLFN13, SLIT2, SLIT3, SMPD2, SNCAIP, SNX31, SORT1, SPA17, SPAG1, SPAG17, SPAG6, SPATA17, SPATA18, SPATA4, SPEF2, SRPX, ST6GALNAC2, STIM2, STK36, STOML3, STON2, STX17, SULF2, SULT1B1, SYNC, TAGLN2, TCP11L2, TCTN1, TEKT1, TEX26, TGFBI, TGFBR2, TIPE3, TLR1, TLR3, TMEM67, TNFRSF10B, TPH1, TPPP3, TRPC6, TSGA10, TSHR, TSNAXIP1, TTC12, TTC29, UBXN10, UBXN11, ULK4, USH1C, USP53, VEGFC, VSTM4, VWA3A, VWA3B, VXN, WDR31, WDR35, WDR93, WIF1, WNT8B, WSCD2, WWTR1, ZBBX, ZBTB20, ZC3HAV1, ZDHHC23, ZFPM2, ZMYND10, ZMYND12, ZNF215, ZNF474
Column: pone.0035618.s003.xls-4_GSE13344_Brain-Symbol

Genes (1197): AAMDC, ABCB10, ABCC2, ABCD2, ABHD12B, ABHD6, ABI2, ABITRAM, ABRAXAS1, ACAA2, ACAD11, ACADL, ACP1, ACSBG1, ACTR3B, ACVR1, ACYP1, ADAMTS8, ADAP2, ADGRF5, ADH6, AFDN, AGPAT5, AGR3, AHI1, AHSA1, AK9, AKAP14, AKAP3, AKAP6, AKAP7, ALDH5A1, ALG2, AMN1, AMPD3, AMZ2, ANAPC10, ANAPC4, ANKEF1, ANKRD26, ANKRD37, ANKRD39, ANKRD45, ANO7, ANTXR2, ANXA6, AP3M2, AP4S1, APH1B, APOBEC4, APOO, AQP1, AQP4, ARB2A, ARHGAP18, ARHGAP42, ARHGAP44, ARHGAP6, ARHGEF26, ARHGEF6, ARL13B, ARL6, ARLN, ARMC10, ARMC2, ARMC3, ARMC8, ARMC9, ARMCX1, ARRB1, ATF7, ATF7IP2, ATG4C, ATL1, ATP5MG, ATP6V1D, ATP6V1E2, ATP8B2, ATR, AXDND1, AZIN1, B3GNT5, B3GNT9, B9D2, BBIP1, BBOF1, BBS12, BBS4, BBS9, BCAR3, BCDIN3D, BCO2, BHLHE41, BICC1, BLTP3B, BMP2K, BMP6, BMPR1A, BOLA3, BORCS7, BRAP, BRCA1, BTBD1, BTBD3, BTD, BUD31, C10orf67, C11orf52, C11orf65, C12orf60, C12orf75, C16orf89, C17orf58, C1GALT1C1, C1orf50, C1orf87, C21orf58, C22orf23, C2CD3, C2orf42, C2orf76, C3orf38, C6, C6orf118, C6orf52, C7orf25, C8orf34, C8orf48, C9orf43, C9orf72, CACYBP, CALM2, CAP2, CAPRIN1, CAPRIN2, CAPS2, CAPSL, CASD1, CAT, CATSPERD, CATSPERE, CBY1, CC2D2A, CCDC110, CCDC121, CCDC125, CCDC126, CCDC138, CCDC146, CCDC148, CCDC15, CCDC171, CCDC181, CCDC28A, CCDC30, CCDC34, CCDC39, CCDC40, CCDC43, CCDC47, CCDC59, CCDC82, CCDC85A, CCDC89, CCDC91, CCNA1, CCNB1, CCNDBP1, CCT2, CCT5, CD1E, CD302, CD38, CD46, CD59, CDADC1, CDC16, CDC42EP3, CDH26, CDK20, CDKL1, CDKL2, CDS1, CENPM, CEP104, CEP128, CEP135, CEP162, CEP19, CEP41, CEP43, CEP44, CEP57, CEP70, CEP76, CEP78, CEP83, CEP89, CEP97, CERS4, CETN2, CETN3, CFAP161, CFAP184, CFAP20, CFAP206, CFAP210, CFAP251, CFAP263, CFAP298, CFAP299, CFAP300, CFAP36, CFAP418, CFAP43, CFAP45, CFAP46, CFAP52, CFAP53, CFAP58, CFAP61, CFAP69, CFAP90, CFAP91, CFAP95, CFAP97, CFTR, CGRRF1, CHN1, CHN2, CHST11, CIB1, CIBAR1, CIMAP3, CIMIP1, CIMIP2C, CIMIP6, CLBA1, CLCA2, CLCN4, CLDN8, CLGN, CNGA3, CNOT10, CNOT6, CNOT9, CNTD1, CNTN5, CNTRL, COL24A1, COMMD3, COPRS, COPS8, COQ10A, CORT, CPA3, CPEB1, CPLANE1, CPVL, CRB1, CREBBP, CREBL2, CRIPT, CRISP2, CRISPLD1, CRY1, CRYZL1, CSPP1, CST6, CSTF3, CSTPP1, CTSS, CUL1, CWC27, CX3CR1, CXCL6, CXXC4, CXorf58, CYB5D1, CYGB, CYP24A1, CYP2U1, CYP39A1, CYSTM1, CZIB, DACH1, DAW1, DCAF5, DCDC2, DCP1B, DDAH1, DDO, DEGS1, DENND2D, DHRS12, DHX40, DHX57, DIPK1A, DIXDC1, DLGAP1, DMD, DMXL1, DNAAF11, DNAAF4, DNAAF6, DNAH7, DNAH9, DNAI2, DNAI3, DNAI4, DNAI7, DNAJA1, DNAJA4, DNAJB4, DNAJC19, DNAJC25, DNAJC27, DNAJC5B, DNAJC6, DNAJC8, DNAL1, DNAL4, DNALI1, DNPH1, DNTTIP1, DOCK4, DPCD, DPH3, DPY30, DRAM2, DRC1, DRC10, DRC11, DRC12, DRC3, DRC8, DRC9, DSCAML1, DSTN, DTWD1, DUSP16, DUSP19, DYDC1, DYDC2, DYNC1LI1, DYNC2H1, DYNC2LI1, DYNLL1, DYNLRB1, DYNLRB2, DYNLT2B, DYNLT5, DZANK1, DZIP1, DZIP3, E2F5, E2F8, EBNA1BP2, ECI2, ECRG4, EEF1AKMT1, EEF1E1, EFCAB6, EFCAB7, EFHB, EFHC2, EGLN3, EID2, EID2B, EIF4E3, EIF4G3, ELFN2, ELK3, ELL3, ELMOD1, ELP1, ELP3, EML1, EMSY, ENAH, ENKUR, ENOX1, ENOX2, ENPP2, ENPP4, ENPP5, EPDR1, ERICH3, ERICH5, ERP27, ESRRG, ETNK1, EVI5, EYA1, FABP6, FAIM, FAM114A2, FAM13C, FAM149B1, FAM161A, FAM167A, FAM174A, FAM177A1, FAM184A, FAM216B, FAM221A, FAM227B, FAM81A, FAM81B, FAM8A1, FAN1, FARP1, FBXL13, FBXL2, FBXO15, FBXO16, FBXO36, FBXO8, FCN3, FER, FERRY3, FGF14, FHAD1, FHL1, FHOD3, FILIP1, FITM2, FLACC1, FMN2, FMNL2, FMOD, FOCAD, FRY, FSD1L, FSIP1, FXR1, FXYD2, FYN, GAB3, GADD45G, GALC, GALK2, GALM, GALNS, GALNT11, GAS7, GATA2, GATA6, GCNT1, GCSAML, GEMIN6, GET1, GFM2, GIN1, GLIS3, GLO1, GLRB, GLRX3, GLT8D1, GNPAT, GON7, GPM6B, GPN3, GPX8, GRAMD2A, GRK3, GRSF1, GTF2A1, GTF2H5, GZF1, H1-2, H2AC15, H2AC6, H2AC8, H2AZ2, H2BC5, H3C6, H4C4, H4C8, HABP4, HACD4, HACL1, HADH, HAT1, HAUS5, HDAC8, HDHD2, HEY2, HIKESHI, HINT3, HMGN3, HMGN5, HNRNPLL, HOATZ, HSDL1, HSDL2, HSP90AA1, HSPA12A, HSPA4L, HSPE1, HSPH1, HTRA1, ICA1L, IDNK, IFT20, IFT22, IFT25, IFT43, IFT46, IFT52, IFT54, IFT56, IFT57, IFT70A, IFT88, IFTAP, IGFBP7, IGIP, IK, IL12A, IL13RA1, IL16, IL17RB, IL20RA, IL5RA, IL7, IMMP1L, ING2, INSIG2, INTS8, INTU, IPO11, IQCH, IQCK, IQGAP2, IQUB, IRAK1BP1, ISCA1, ISCA2, ISCU, ITGB3BP, ITGBL1, JADE1, JAZF1, JHY, JKAMP, JPH1, JRKL, KANSL1L, KATNA1, KATNAL1, KATNAL2, KBTBD4, KCNE1, KCNMB2, KCNN3, KCNRG, KCTD12, KDM3A, KIAA0040, KIAA0232, KIAA0586, KIAA1958, KIF6, KIF9, KIFBP, KIZ, KL, KLF10, KLF12, KLF15, KLHDC10, KLHDC9, KLHL13, KLHL32, KLHL41, KLHL7, KNSTRN, KPNA5, LAMTOR2, LCA5, LCA5L, LCLAT1, LDLRAD4, LIFR, LIMCH1, LMNTD1, LMO1, LMO3, LNP1, LPAR3, LRBA, LRGUK, LRP2BP, LRP8, LRRC18, LRRC27, LRRC34, LRRC46, LRRC49, LRRC57, LRRIQ3, LTF, LTV1, LXN, LYAR, LYRM1, LYRM2, LYRM4, LYSMD2, LZIC, LZTFL1, MAD2L1, MAGEH1, MAGI2, MAK, MAN1A2, MAP1LC3B, MAP3K13, MAP3K19, MAP6, MAP9, MAPK9, MBNL2, MCEE, MCFD2, MCM9, MDH1B, MDP1, MEAF6, MED11, MED30, MED7, MEIS2, METTL16, METTL21A, MGP, MGST3, MINDY2, MINDY3, MIOS, MIPEP, MITF, MKX, MLF1, MNS1, MOB1B, MOCS2, MORF4L2, MORN2, MORN3, MORN4, MORN5, MOSPD1, MPC2, MPDZ, MPLKIP, MRE11, MROH9, MRPL16, MRPL17, MRPL18, MRPL20, MRPL39, MRPL40, MRPL42, MRPL48, MRPL53, MRPL57, MRPS10, MRPS17, MRPS21, MRPS31, MRPS6, MS4A2, MS4A8, MSH2, MSH6, MSRB3, MSX2, MTHFD2L, MTHFS, MTM1, MTMR2, MTNAP1, MTURN, MUC15, MYCBP, MYCBPAP, MYCT1, MYEF2, MYH10, MYLK, MYO5A, N4BP2L1, NAA35, NADK2, NANOS1, NAT1, NBAS, NDNF, NDUFAB1, NDUFAF3, NDUFC1, NEDD4L, NEGR1, NEK10, NEK11, NEK4, NEK7, NELL2, NEMP1, NFU1, NFXL1, NFYB, NHSL1, NICOL1, NIPA1, NIT2, NKIRAS1, NMBR, NME5, NME7, NOL7, NOVA1, NPAS3, NPHP1, NPR2, NR0B2, NR2F1, NRF1, NRP2, NUBP1, NUDT4, NUDT5, NUDT9, NUP107, NUP37, NUP62CL, NXT2, OAZ1, OAZ3, OCIAD1, OCLN, ODAD2, ODAD4, OFD1, OMA1, ORC3, ORC4, OSBPL3, OSBPL6, OSCP1, OSGIN2, OXR1, P4HA2, PACRG, PACRGL, PAIP2, PAIP2B, PALMD, PAPOLA, PASK, PBLD, PBX3, PBX4, PCMT1, PCMTD1, PCNX4, PCSK9, PDCD5, PDE3A, PDE4DIP, PDE8B, PDK4, PECR, PELI2, PEX11A, PEX12, PEX39, PFDN4, PFN2, PGM2L1, PGRMC1, PHC1, PHTF1, PI4K2B, PIERCE1, PIGK, PIGX, PIGY, PIH1D2, PIK3CD, PIK3R4, PIP, PKD2, PKIB, PKIG, PLAAT3, PLCH1, PLCL2, PLD6, PLEKHA7, PLEKHG4B, PLPP5, PLSCR4, PNLDC1, PNMA6A, PNMA8A, POC5, POLD3, POLI, POLR1C, POLR2F, POLR2I, POLR3F, PPID, PPIE, PPIL1, PPIL6, PPM1E, PPP1R14C, PPP1R21, PPP1R36, PPP1R3D, PPP1R7, PPP1R9A, PPP2CB, PPP3CA, PPP4R3B, PPP4R4, PRICKLE2, PRIMPOL, PRKAR2B, PRMT8, PROM1, PROS1, PRPS1, PRUNE2, PSENEN, PSIP1, PSMC3IP, PSMD10, PSPN, PTGER2, PTGES3, PTPMT1, PTPRM, PTPRN2, PTPRT, PUS10, PZP, QTGAL, RAB20, RAB28, RAB3IP, RAB4A, RAB6B, RAD18, RAD51C, RAD52, RADX, RAI2, RALGPS2, RAN, RANGRF, RBKS, RBM11, RBM20, RBM45, RBPJ, RCAN2, REEP1, RETREG1, RFC5, RFK, RFX3, RGL1, RGS13, RGS22, RGS5, RHEBL1, RHOBTB1, RHOF, RHOU, RHPN2, RIBC1, RIBC2, RIC8B, RIIAD1, RIMKLB, RIPOR2, RITA1, RLF, RMI1, RMND5A, RNF128, RNF146, RNF169, RNF2, RNF32, RNF6, RNFT1, ROPN1L, RPA3, RPAP3, RPGR, RPGRIP1L, RPP38, RPRM, RPS27L, RRAGD, RRM2B, RSPH1, RSPH14, RSPH9, RTL5, RWDD2A, SAMD15, SANBR, SAP30, SAV1, SAXO2, SAXO6, SC5D, SCAMP1, SCAND3, SCCPDH, SCGB1A1, SCRN1, SDHC, SEC14L1, SEC14L4, SEC22C, SEC62, SEMA3C, SENP8, SERP1, SERPINB7, SESN1, SETD3, SF3B6, SGCE, SGMS2, SH3BGR, SHANK2, SHQ1, SHROOM3, SIX1, SIX4, SKIC8, SLC22A15, SLC25A14, SLC25A19, SLC2A12, SLC30A5, SLC36A4, SLC39A8, SLC4A4, SLC4A8, SLC5A3, SLC6A13, SLC6A16, SLC7A6, SLCO3A1, SLF1, SMAD2, SMARCE1, SMDT1, SMIM19, SMN2, SMYD3, SNAP29, SNAPC1, SNAPC5, SNCAIP, SNRK, SNRNP35, SNRPB2, SNRPN, SNX24, SNX25, SNX3, SNX5, SOBP, SOCS4, SORBS2, SOWAHA, SOX9, SPA17, SPAG16, SPAG5, SPAG6, SPATA17, SPATA18, SPATA33, SPATA4, SPATA6, SPATA7, SPATS1, SPEF2, SPICE1, SPIRE1, SPMIP6, SPOPL, SQLE, SRD5A2, SRGAP2C, SRI, SRR, ST3GAL6, STAG3, STAM2, STARD9, STIMATE, STK17A, STK32C, STK33, STOX1, STPG1, STX2, STX7, STX8, STXBP1, STXBP4, SUPT7L, SVBP, SVIL, SYCP2, SYNE3, SYTL3, TAF1B, TAF9, TAPT1, TASP1, TATDN3, TAX1BP1, TBC1D19, TBCEL, TBPL1, TCEAL1, TCP1, TCP10L, TCTN1, TDP1, TDRD7, TDRP, TEFM, TEKT1, TEKT2, TEKT3, TESPA1, TEX9, TFCP2, TGDS, THADA, THAP1, THAP10, THAP2, THAP6, THNSL1, TIGD4, TIPARP, TIPE1, TMED8, TMEM107, TMEM135, TMEM14B, TMEM17, TMEM218, TMEM242, TMEM243, TMEM254, TMEM39A, TMEM45A, TMEM47, TMEM67, TMEM68, TMEM70, TMEM74B, TMPRSS3, TMTC2, TMX4, TNFRSF19, TNKS, TOX, TP53BP1, TPM1, TPMT, TPST1, TRAPPC4, TRDMT1, TRIM37, TRIM39, TRIM55, TRIP13, TRIQK, TRIT1, TRMO, TRMT112, TRMT1L, TRMT5, TRNAU1AP, TRPC6, TSPYL4, TTBK2, TTC23L, TTC29, TTC33, TTC39B, TTF1, TTLL5, TTLL6, TTLL7, TTLL9, TUBA1A, TXNRD3, UBA5, UBE3D, UBL3, UBL5, UBXN10, UCN3, UFC1, ULK2, ULK4, USP25, USP45, USP6NL, UTP18, UTS2, UVRAG, VAMP4, VBP1, VCF2, VEPH1, VGLL3, VPS37D, VRK1, VTA1, WARS2, WASHC3, WDR17, WDR19, WDR35, WDR41, WDR47, WDR49, WDR5B, WDR91, WDSUB1, WIF1, WWC2, XK, XRCC4, YIPF6, YPEL1, ZBED8, ZBTB10, ZBTB3, ZC2HC1C, ZC3H12B, ZC3H6, ZC4H2, ZCCHC24, ZFAND4, ZMYND12, ZNF165, ZNF19, ZNF20, ZNF214, ZNF23, ZNF232, ZNF236, ZNF3, ZNF319, ZNF329, ZNF382, ZNF396, ZNF397, ZNF415, ZNF420, ZNF445, ZNF473, ZNF474, ZNF546, ZNF569, ZNF57, ZNF599, ZNF606, ZNF607, ZNF627, ZNF658, ZNF709, ZNF764, ZSCAN21, ZSCAN5A
Column: pone.0035618.s003.xls-6_GSE13933_Airways-Symbol

Genes (572): ABCA13, ABCA5, ACSBG1, ACYP1, ADGB, ADH1C, ADH6, ADH7, AGBL2, AGR2, AK7, AK8, AK9, AKAP14, ALDH1A1, ALDH3A1, ALOX15, ANKFN1, ANKRD45, ANKRD54, ANKUB1, APOBEC4, APPL2, ARL6, ARMC2, ARMC3, ASTN2, ATF7IP2, ATP12A, AZIN1, B9D1, BAIAP3, BBOF1, BBS12, BBS4, BCAS1, BCO2, BCORL1, BEND5, BEST4, BIK, BPIFB1, BRD3OS, C11orf16, C11orf52, C12orf75, C16orf46, C1orf87, C21orf58, C22orf15, C22orf23, C2CD3, C6, C6orf118, C6orf52, C7orf57, C8orf34, CALML4, CAP2, CAPS, CAPS2, CAPSL, CASQ2, CATSPERD, CC2D2A, CCDC138, CCDC146, CCDC148, CCDC17, CCDC170, CCDC181, CCDC190, CCDC191, CCDC24, CCDC30, CCDC39, CCDC60, CCDC78, CCDC81, CCDC89, CCNA1, CCNO, CD24, CDH26, CDS1, CELSR1, CEP126, CEP19, CES4A, CETN2, CFAP100, CFAP107, CFAP157, CFAP161, CFAP184, CFAP206, CFAP210, CFAP251, CFAP263, CFAP298, CFAP299, CFAP300, CFAP36, CFAP43, CFAP44, CFAP45, CFAP46, CFAP52, CFAP53, CFAP54, CFAP57, CFAP58, CFAP61, CFAP69, CFAP70, CFAP74, CFAP90, CFAP91, CFAP95, CHP2, CHST4, CHST5, CHST6, CHST9, CIB1, CIMAP1B, CIMAP3, CIMIP1, CIMIP5, CIMIP6, CIPC, CLBA1, CLCA2, CLDN8, CLGN, CLHC1, CLIC6, CLMN, CLXN, CMTM4, CNGA3, CNGA4, CNTD1, CNTRL, COG7, CP, CRACDL, CRISPLD1, CSTPP1, CXCL6, CXXC4, CYP24A1, CYP26A1, CYP2F1, CYP2J2, CYP4F11, DALRD3, DAW1, DCDC1, DCDC2B, DCHS2, DEFB124, DEGS2, DEUP1, DHRS9, DLEC1, DMRT3, DNAAF1, DNAAF11, DNAAF2, DNAAF3, DNAAF4, DNAAF6, DNAH11, DNAH12, DNAH3, DNAH5, DNAH7, DNAH9, DNAI1, DNAI2, DNAI3, DNAI4, DNAI7, DNAJA4, DNAJB13, DNAJC16, DNAL1, DNALI1, DNER, DPCD, DPY30, DRC1, DRC10, DRC12, DRC2, DRC3, DRC7, DRC9, DSP, DYDC1, DYDC2, DYNC2H1, DYNLRB2, DYNLT1, DYNLT2B, DYNLT5, DZANK1, DZIP1L, DZIP3, ECRG4, EFCAB12, EFCAB6, EFHB, EFHC1, EFHC2, EID2B, ENDOG, ENKUR, EPB41L4B, EPHX2, EPN3, EPPIN, EPPK1, ERICH3, ERICH5, ESRRG, EYA1, EYA2, FABP6, FAM149A, FAM161A, FAM169A, FAM216B, FAM81A, FAM81B, FANK1, FBXL13, FBXL2, FBXO15, FBXO36, FBXW9, FGF14, FHAD1, FHOD3, FLACC1, FNDC11, FOCAD, FOXA1, FOXE1, FOXJ1, FSD1L, FTO, FXYD3, FYB2, GABRP, GALNT6, GAS2L2, GBP6, GCLC, GDA, GET1, GJB5, GLB1L, GLIS3, GON7, GRAMD1C, GRAMD2B, GRHL2, GRM7, H2BC21, H2BC5, HEPACAM2, HOATZ, HS3ST6, HYDIN, IFT122, IFT172, IFT22, IFT25, IFT27, IFT38, IFT43, IFT46, IFT54, IFT56, IFT81, IFT88, IFTAP, IGFBP2, IK, IL7, INAVA, INTU, IQCB1, IQCH, IQCK, IQUB, KATNAL2, KATNIP, KCNE1, KCNMB2, KCNRG, KCTD1, KIAA0319, KIF21A, KIF3A, KIF6, KIF9, KLHDC7A, KLHDC9, KLHL13, KLHL32, KLK11, KRT15, KRT17, KRT19, KRT23, KRT40, KRT5, LCA5, LCA5L, LCN2, LIAT1, LPAR3, LRGUK, LRP11, LRP2BP, LRRC18, LRRC23, LRRC34, LRRC43, LRRC46, LRRC49, LRRC71, LRRC73, LRRIQ1, LRRIQ3, LRTOMT, LRWD1, LYPD6B, LZTFL1, MAP1A, MAP3K19, MAP6, MAP9, MAPK10, MARCHF10, MB, MDH1B, MIPEP, MNS1, MORN2, MORN3, MORN5, MRNIP, MRPS31, MS4A8, MSMB, MUC15, MUC16, MUC20, MUC4, MUC5AC, MUC5B, MUCL1, MYB, MYCBP, MYCBPAP, NAT1, NAT14, NBEA, NEK1, NEK10, NEK11, NELL2, NET1, NHSL3, NME5, NME7, NPHP1, NQO1, NSUN7, NUCB2, NUP62CL, ODAD1, ODAD2, ODAD3, ODAD4, ODF2L, OSBPL6, OSCP1, OXTR, P4HTM, PACRG, PAIP2B, PERP, PFN2, PHTF1, PIERCE1, PIH1D2, PKIB, PLAAT2, PLAC8, PLEKHB1, PLEKHS1, PLPP2, POLR2I, PPIL6, PPM1E, PPP1R14C, PPP1R36, PRDX5, PRG2, PROM1, PRR15, PRR29, PRRT3, PRSS12, PRUNE2, PSCA, PTGES3, PTPRT, PTPRZ1, PZP, RAB36, RASSF6, RBKS, RBM20, RBM24, REC8, RFX3, RGS22, RHEBL1, RHPN2, RIBC1, RIBC2, RIIAD1, ROPN1L, RPGRIP1L, RPP38, RSPH1, RSPH14, RSPH4A, RSPH9, RUVBL1, RUVBL2, S100P, SANBR, SAXO2, SAXO4, SAXO6, SCGB1A1, SCGB2A1, SCGB3A1, SEC14L3, SERPINB11, SERPINB3, SERPINB4, SERPINB5, SERPINI2, SIX1, SIX4, SLC13A3, SLC22A4, SLC25A14, SLC27A2, SLC35A3, SLC44A4, SLC4A8, SLC51A, SLFN13, SLITRK6, SNCAIP, SNX7, SOD1, SORD, SOX2, SPA17, SPACA9, SPAG1, SPAG16, SPAG17, SPAG6, SPAG8, SPATA17, SPATA18, SPATA4, SPATA6, SPATS1, SPEF1, SPEF2, SPMIP6, SRD5A2, SRGAP3, SRI, ST6GALNAC1, STK33, STK36, STOML3, STOX1, STPG1, SUDS3, SYT8, SYTL2, TCTN1, TEKT1, TEKT2, TEKT3, TEX26, TEX9, THAP10, THNSL1, TIGD4, TIPE1, TJP3, TMC4, TMC5, TMEM107, TMEM17, TMEM190, TMEM45B, TMEM67, TMPRSS4, TOGARAM1, TOGARAM2, TOX3, TP73, TPPP3, TRIM29, TRIP13, TSGA10, TSNAXIP1, TSPAN1, TSPAN6, TSPAN8, TTC12, TTC16, TTC21A, TTC29, TTC5, TTLL10, TTLL9, TUBA4B, TUSC3, UBXN10, UFC1, UGT1A6, UNC119B, USP43, VILL, VSTM2L, VTCN1, VWA3A, VWA3B, WDPCP, WDR19, WDR31, WDR35, WDR49, WDR54, WDR5B, WDR86, WDR93, ZBBX, ZC2HC1C, ZKSCAN1, ZMYND10, ZMYND12, ZNF20, ZNF440, ZNF474
Column: pone.0035618.s003.xls-7_GSE19188_Airways-Symbol

Genes (342): ACSBG1, ADGB, ADH6, ADSS1, AGBL2, AK7, AK8, AK9, AKAP14, ALOX15, ANKFN1, ANKRD45, APOBEC4, ARMC2, ARMC3, ATP1B1, BAIAP3, BBOF1, BCO2, BEST4, BRD3OS, BRME1, C11orf16, C12orf75, C16orf46, C1orf87, C21orf58, C22orf23, C6, C6orf118, C6orf52, C7orf57, CALML4, CAPS, CAPS2, CAPSL, CATSPERD, CCDC146, CCDC148, CCDC17, CCDC170, CCDC181, CCDC24, CCDC30, CCDC39, CCDC60, CCDC78, CCDC81, CCNA1, CCNO, CDS1, CEP126, CEP41, CETN2, CFAP100, CFAP107, CFAP157, CFAP161, CFAP184, CFAP206, CFAP210, CFAP251, CFAP263, CFAP298, CFAP299, CFAP300, CFAP43, CFAP44, CFAP45, CFAP46, CFAP52, CFAP53, CFAP58, CFAP70, CFAP74, CFAP90, CFAP91, CFAP95, CHST5, CHST6, CHST9, CIMAP1B, CIMAP3, CIMIP1, CIMIP5, CLDN3, CLDN8, CLGN, CLIC6, CLXN, CNGA4, CP, CRISP2, CRLF1, CYP2J2, CYP4X1, DAW1, DEUP1, DLEC1, DNAAF11, DNAAF3, DNAAF4, DNAAF6, DNAAF8, DNAH10, DNAH12, DNAH5, DNAH7, DNAH9, DNAI1, DNAI2, DNAI3, DNAI4, DNAI7, DNAJB13, DNAJC12, DNALI1, DPCD, DRC1, DRC10, DRC12, DRC2, DRC3, DRC7, DRC9, DYDC2, DYNC2H1, DYNLRB2, DYNLT2B, DYNLT5, DZIP3, EFCAB12, EFHB, EFHC1, EFHC2, EFNB3, ELAPOR1, ENKUR, EPN3, EPPIN, ERICH3, ERICH5, ESRRG, EYA1, FABP6, FAM161A, FAM174A, FAM216B, FAM81B, FANK1, FBXO15, FBXW9, FGF14, FHOD3, FLACC1, FOXA1, FOXJ1, FTO, GLB1L2, GPR87, GRHL1, GRHL2, GRP, HMGB3, HOATZ, HS3ST6, HYDIN, IFT172, IFT22, IFT38, IFT46, IFT81, IK, IL7, IQUB, KATNIP, KCNE1, KCNJ16, KCNMB2, KCNRG, KCTD1, KIAA0319, KIF21A, KLHDC9, KLHL13, KLHL32, KLK11, KLK13, KRT15, LCA5, LCA5L, LGSN, LIAT1, LRP2BP, LRRC18, LRRC23, LRRC34, LRRC43, LRRC46, LRRC49, LRRC71, LRRC73, LRTOMT, LRWD1, MAP3K19, MAP6, MDH1B, MIPEP, MNS1, MORN2, MORN5, MROH9, MS4A8, MUC20, MUC4, MYB, MYCBP, MYCBPAP, NBEA, NEK10, NEK11, NELL2, NGRN, NME5, NME7, NRG2, NUP62CL, ODAD1, ODAD2, ODAD3, ODAD4, OSBPL6, OSCP1, OVOL2, P4HTM, PACRG, PERP, PFN2, PIERCE1, PIH1D2, PLEKHS1, PLPP2, PPIL6, PPM1E, PPP1R14C, PPP1R16A, PRDX5, PRG2, PRMT8, PROM1, PRR15, PRR29, PRSS12, PTPRT, RAB36, RGS22, RIBC1, RIBC2, RIIAD1, ROPN1L, RPGRIP1L, RSPH1, RSPH14, RSPH4A, RSPH9, RUVBL2, S100A2, SAXO2, SAXO4, SCGB1A1, SCGB2A1, SCGB3A1, SCGB3A2, SEC14L3, SERPINI2, SIX1, SIX4, SLC22A4, SLC23A1, SLC27A2, SLC44A4, SLFN13, SLITRK6, SOX2, SOX9, SPA17, SPACA9, SPAG17, SPAG6, SPAG8, SPATA17, SPATA18, SPATA4, SPATS1, SPEF1, SPEF2, SPMIP6, SRD5A2, SRGAP3, ST6GALNAC1, STK33, STOML3, STOX1, STRBP, SYT8, TEKT1, TEKT2, TEKT3, TFF3, TJP3, TMEM106B, TMEM190, TMEM45A, TNFRSF19, TOGARAM2, TPPP3, TRIM2, TRIM29, TRIP13, TSGA10, TSNAXIP1, TSPAN1, TSPAN6, TTC21A, TTC29, TTLL6, TTLL9, TUBA4B, UBXN10, UGT1A6, UGT2B17, UNC119B, VSTM2L, VWA3B, WDR31, WDR49, WDR54, XK, ZBBX, ZMYND10, ZMYND12, ZNF474
Column: pone.0035618.s003.xls-8_GSE18842_Airways-Symbol

Paper: PMC3338421 (part 2 of 3)
